Source: Rummagene, which extracts columns of genes from supplementary tables. Genes are given as human symbols even where the study used another organism, and not in the table's order.

Genes (10): ATP5PF, F10, F11, F12, F2, F3, F5, F7, F8, F9
Column: TSWJ2014-271895.nxml--Features

Paper: PMC4065669
